Paper: PMC12235702
Source: Rummagene, which extracts columns of genes from supplementary tables. Genes are given as human symbols even where the study used another organism, and not in the table's order.

Column: pr5c00191_si_001.xlsx-Table_S2-Unnamed_2
Genes (139): PUS7, BLM, SRSF8, TRMT2A, PCF11, SCAMP2, HMGN1, PSMC3IP, PRRC1, LIN28B, E2F1, PDXK, CPSF1, SPDL1, EIF1AD, CRACD, PSMA3, MARCKSL1, TTF2, IRF2BP2, LSM6, CORO1A, PDCD6, IK, PWP2, TXLNA, EIF4EBP2, RFC2, YTHDF2, ERLIN1, TRUB1, BRI3BP, BASP1, NTPCR, PPIL1, PTTG1IP, H1-5, VAMP3, WDR43, PSMD12, EDF1, EXOSC6, KMT2B, SMARCAD1, ENSA, GSK3B, ZCCHC3, GTF2E1, CCDC86, EEF1D, PHF10, ATP1B1, CDC34, SF3B5, MAPRE1, H2AC6, ZCCHC8, COQ9, POLR1A, VGF, ARID3A, CHCHD2, ACBD3, CNRIP1, AGO2, SEL1L, CLINT1, CTDP1, RAD23A, YBX3, IFT25, SCO1, CCDC12, CALD1, TOX4, CCAR1, VPS26A, NELFE, NELFA, COIL, NCOA5, EIF2B4, PPP1R12A, DIABLO, SEC23A, SORT1, BZW1, FERMT2, HLTF, EPB41L2, EIPR1, FDFT1, NCBP2, WAPL, CBFB, GATAD2B, HMGA1, SCARB2, ARHGDIA, CAPN2, LIMD2, RB1, NACAD, TMSB15A, ARPC1A, ZNF622, DCAF13, MFAP1, SMARCD1, BCLAF1, FH, NOP10, AKR1C3, CALU, SPTBN2, ARID1A, ATP5MK, ZNF512, WDHD1, GOLGA3, ELP2, MMGT1, NDRG3, SAP30BP, TIMM9, ZYX, LRRFIP1, SLAIN2, FUBP1, RBM27, LYPLA1, COPRS, EXOSC1, DNAJC8, TBCA, LSM14A, EPB41L3, GCLC, GNA13

Column: pr5c00191_si_001.xlsx-Table_S3-Unnamed_2
Genes (188): TXNDC5, ANKAR, SYNE3, SLC2A1, MPI, MAGT1, BICD2, MLC1, MRPL28, LAMTOR5, TIMM50, CDK4, CDC34, VMA22, MRPL3, MARCKS, IRF2BP2, LTV1, TMSB4X, FADS1, EPS15L1, CDC42, MRPL10, COX6B1, UBE3A, RRM2, NDUFS1, WRNIP1, IQSEC3, ACY1, TK1, BRD7, VPS33A, CNTFR, DNM1, PRPF38B, BUD31, MRPS34, POLR3A, METAP2, COX5A, ANAPC5, CYP51A1, PPP1R14B, CNBP, UBE4A, POLE3, SUMF2, UBE2S, TSR1, STRBP, GTF2E1, EHMT2, ZC3H4, RPLP1, TUBA1A, KEAP1, MRPL15, INTS4, NDUFA5, RCOR2, MLLT11, TFAM, HNRNPK, LSM5, TMEM126A, EIF2B2, BIRC5, TIMM23, TXN2, PRAME, POLR1A, EMD, HBS1L, NUBP2, YWHAQ, STK4, PPIG, PI4KA, RANBP1, MANF, H2AX, PAM16, GET4, PRIM2, PIK3R2, CADM3, GNG12, PPP3CA, NDUFB10, VPS25, GPD2, MTMR2, TUBGCP2, PGM1, MRPS16, PRKAR2A, UBE2I, EDF1, RHBDD2, TUBB8, ACTB, HSDL2, RPS29, BRIX1, PRR3, ANKFY1, CHAF1A, MAD2L1, IFIT5, UNG, MXRA7, CDCA5, ATP5PD, CWC15, BASP1, CHCHD2, DNAJA3, TRIP12, TSFM, SNRPF, SSR4, MASTL, TUBGCP3, PCLAF, ENSA, TPM1, GOLGA3, TMCO1, BAX, MRPL19, LIMD2, DDX49, RPS5, MRPS22, MAPK12, LRTM3, SPCS3, MRPS9, DTD1, PRXL2A, RPL15, HLTF, THOC3, MALT1, MTOR, MRPL40, NDUFAB1, ECHS1, COX7A2, OSTC, APP, LIN28B, CD59, UBE2C, HMGA1, TRMT2A, DAP3, CCDC71L, ACTA1, MT-ATP6, OAT, KIAA0586, GLS, YWHAG, ERGIC3, HSD17B12, STXBP1, PRKACA, NUP160, MRPL1, NDUFV1, NDUFS3, NT5DC2, SURF4, ADNP, EIF4EBP1, OSTF1, MRPS23, VPS37A, SUGP2, MARCKSL1, CORO1B, TAGLN2, SLIRP, MRPS7, COG5, TMSB10

Column: pr5c00191_si_001.xlsx-Table_S4-Unnamed_2
Genes (2417): RPL10A, ITGB1, GET4, SPART, RPL8, RO60, KIFC1, H2BC13, SPAG9, POLDIP3, TP53, DDX47, TEX10, SKIC8, IMP3, SNRNP70, COPS5, PSMA4, SNRPF, TNPO1, PFN2, ENAH, ARPC1A, RPL10, ARMC6, ZCCHC3, CD2BP2, PGM3, SLC25A10, INTS1, CRKL, SPTBN1, FAHD1, PRP4K, MTOR, PHF5A, RBM12B, H3C1, SH3PXD2B, DENND2A, SEPHS1, API5, DYNC1I2, PIK3R2, CNN3, P4HB, ABCF2, ACTG1, TBCE, NARS1, ATP2A2, MCCC2, TSFM, SYF2, SEC23IP, XIRP1, MOB1B, IGBP1, TLN1, WDR18, HMGN1, NOL11, CRIP2, HNRNPDL, UBE2I, SRRT, EDF1, NUP98, PRDX4, CLIC1, ESF1, VAMP3, PAFAH1B2, MIS18A, AP1G1, CTCF, PPP1R2, UTP18, CHTOP, MT-CO2, FUS, AIMP2, UNG, CTR9, UBE2V2, MARCKS, KPNA3, VAT1L, UCHL5, CCT7, UQCRC2, DNAJA3, MAPK1IP1L, ATP5F1D, ZMYM2, DCTN4, DDI2, CLTA, RPS15, TAGLN2, TOP1, CENPVL2, OLA1, CUL3, ZC3H15, SFXN1, LZIC, YY1, NSDHL, RTTN, HSPH1, METTL13, EXOSC2, LRRC40, PSMF1, VPS26A, VGF, UBQLN4, PSAT1, GNG10, SSR4, PRPSAP1, WDR77, VPS25, TNPO3, POGZ, MTHFD1, NOL10, CTDSPL2, PDCD11, TWF2, OCRL, ARPC2, RPL12, SAC3D1, ARPC1B, SNX3, HNRNPH1, NT5DC1, HPF1, PPIL3, RBM26, BRCC3, LSM8, EPB41, ERLIN1, RPL13, BAZ1B, RBM8A, AP3D1, NDUFV1, ATAD2, CUL2, LONP1, PPP1CB, LRRFIP1, COPB2, CDC42, RNASEH2A, SEC16A, H2AX, GLG1, PRKCSH, CPSF3, SRPK1, FKBP2, PRRC2A, PSMC6, SUCLG1, ATIC, ARHGAP1, BZW2, HSP90B1, MTREX, GTPBP1, POLR1C, ATP6V1B2, NT5DC2, FAM50A, POLR3C, SAE1, CPSF6, ZNF687, FRG1, PES1, LARP4B, KPNA6, AP3S1, TIMELESS, PRPF4, CHAF1B, ACO1, MRPL38, FLAD1, NUP205, PPP1R8, DDX20, BUD23, EPS15L1, RBM27, GGA2, TSR1, ARL6IP5, DNAJB11, UPF2, G3BP1, EIF4EBP2, RPRD2, SLC2A1, EED, ATP6V1D, LAMTOR5, RAD21, SRSF10, ARHGDIA, CORO1A, MAB21L1, RNF113A, ZC3H18, BSG, PIN1, TBCB, SNRPE, SPCS2, PDCD4, HGS, ECH1, CRK, BTF3, RBM15, ERP29, RNPEP, RPA2, PITPNB, RAD50, PGLS, EMC1, RAB2B, DHX8, PRKACA, CDCA3, AIMP1, MDH2, CYB5B, KIF21A, DDX17, DDX1, HDLBP, TLE3, DDX50, PRDX6, SAR1A, SUN2, COPA, POFUT1, MAP1A, ASNS, AIP, SON, ATP5PD, MMS19, GATAD2B, H1-3, BOP1, SNW1, CALR, PSMA3, KIAA1143, BRD3, WDR43, PSMB5, PTPN11, DFFA, KCTD15, CDC73, RAVER1, SYNE3, FADS2, DRG2, TFRC, ITPA, CSNK2A1, SSRP1, TH, TMCO1, UBE2Z, SUMO2, UGDH, DLG1, CWC27, BCS1L, RRS1, ANXA2, SH3GLB2, MATR3, NAMPT, NDFIP1, DHX36, RAB1A, PNO1, ARPC4, TAF5, PSMC5, SORT1, AASDHPPT, TPM3, CARHSP1, RPS5, FKBP8, DDX5, CDH2, SRP14, LCMT1, CSTF3, ACOT7, RPL28, C1QBP, COPS8, PSMD6, COPG2, PPT1, EXOSC6, CHMP1B, EIF2AK2, CLIC4, ADAM10, EIF3D, MAT2A, TSLIG1, RNMT, PPP2R1A, AK4, HNRNPL, TSN, VARS1, ACTA1, DHCR24, SSU72, MAP2K1, CAMK2G, TTF2, ABCD3, EIF5, H1-2, CDK1, ACAA2, DYNLRB1, RPL18A, SH3GLB1, PIGT, DNAJC8, MGST3, DDX49, SMYD5, DCAF7, SLIRP, CCAR2, SRSF8, DNAJC9, STMN2, CCDC43, CCT4, SRSF6, NAA10, FLNA, SIN3A, FMR1, TFG, PA2G4, DAP3, EBNA1BP2, SLC25A5, CTNNA1, RFC5, NNT, POLE4, ATOX1, TXN2, PSMD11, UBE2L3, SEC11A, SRSF1, SMS, GAA, TBL1XR1, POLR1G, RAB11B, TCERG1, HMGN4, TUBA1B, CZIB, SEC23B, HK1, MALT1, LSM6, ARID1A, H2AC6, AGPAT1, TBCD, PDIA6, CNPY3, AP3B1, PSMD10, PPM1A, TCP1, OGT, GRPEL1, UBE2S, ANXA6, PRMT1, DDX39A, WDR4, PIMREG, ARF5, UTP14A, RCC2, IPO11, EIF4B, UTP25, PSMC3, NCLN, ACTN4, MTR, RPL6, DDX18, COX4I1, MACROH2A2, RECQL, H2BC3, TSLIG3B, ASH2L, SRSF7, CBR3, TARDBP, CUTA, SCP2, DDRGK1, PMPCA, RTN4, CTNND1, AAR2, PWP2, HMOX2, CTPS2, CAPZB, DDX54, EXOSC5, UBE2O, CDC34, NDUFA6, GYG1, ENO2, BID, SYNCRIP, GET3, GPI, NCBP1, EPRS1, EIF2B2, GPN1, RPS6KA3, G6PC3, UBA2, NRAS, PSMA6, POLR2J, HMGB1, PEBP1, SCO1, PTMS, WDR3, GLS, FTSJ3, MAPK1, MARCKSL1, SAFB, ARHGEF2, GLYR1, CNOT1, RAN, CHAF1A, URI1, PSMD8, EIF3A, MYADM, UBXN7, EIF3B, PSMG1, PPP1CC, RPL5, MRPL12, THOC3, PSMC1, ACTN1, ZC3HAV1L, CHAMP1, VAPA, PPP1R7, GTF3C4, PDS5A, H1-10, DLGAP5, TMSB10, DDX46, RPS3A, HACD3, PGD, MYDGF, RANBP3, HSPA5, CPT1A, AKR7A2, PARK7, CFL1, TAF15, DNAJB6, NRBP1, XRN2, PCBP1, SMARCD1, DAZAP1, MPI, PYGB, TBC1D15, PRKAR2A, CKAP5, SLC25A13, ATAD3A, IGF2BP1, NOLC1, RBM12, HPRT1, RPL13A, SFRP1, TUFM, RIF1, CDCA5, ADAR, CISD1, PSMD5, MRPS31, PI4KA, PFDN4, FAF2, TARS1, UBE3A, P4HA1, MYH9, MYEF2, HDAC1, HM13, RPL3, MRPS34, RPAP3, FANCD2, DDX27, NELFB, EEF1G, RPS15A, ATP6V0D1, SNRNP40, LUC7L, TUBB, HADH, CSE1L, SLTM, POLR3B, CPVL, CPT2, PGAM5, TALDO1, VPS33A, SAFB2, PFDN5, ADRM1, ETF1, PLPBP, SMARCC1, HAT1, LRPPRC, POLR2H, FARSA, PARP1, PELP1, SMAD3, MRPL3, BUB3, FIP1L1, UBE2T, RCC1, RPLP2, GTF2I, EIF3M, XPO1, IMPDH2, AKAP8, RPS16, LSM3, GABARAP, NUP93, NUP160, HIRIP3, CTTN, MRPS23, PRDX5, ACAT1, PDXP, UBQLN1, SNRPA, ORC5, C12orf57, VMA12, LDHA, COG3, NRDC, USO1, HSPE1, PAFAH1B1, SF3A2, OTUB1, PDCD6IP, TOP2A, SDAD1, DYNLT1, DSTN, KYAT3, ABI2, BRD7, MYO1B, RHEB, DNM1, PGRMC2, HECTD4, MOV10, GNAS, AHSA1, MAT2B, GORASP2, WDR1, VDAC3, RAB1B, ARHGAP17, SERPINH1, DDX21, ZNF326, APRT, WDR82, PDXDC1, NCAPH, ANXA5, FN3KRP, SNCG, PSME3, FKBP5, PPFIA1, PHPT1, RPSA, ALDH2, POLR2M, MTA2, GPT2, CKS1B, TUBB8, CYP51A1, VAT1, MACROD1, ELP2, KDM3B, SUMO1, DHFR, NTMT1, CCT6A, OSBP, MRI1, SRSF3, TK1, ILF3, HMGA1, NOSIP, EFHD2, NXN, UNC119B, NDUFAB1, COIL, ME2, PPP1R14B, VCL, RPS11, RBM39, KNOP1, COPE, ANKFY1, OSGEP, GCLC, M6PR, UQCRB, PHOX2B, PRPS1, NOC4L, MLF2, CACYBP, OCIAD2, SAMD1, RPA3, MOGS, NXF1, DEK, GLO1, AARS1, DAD1, VWA7, CDC5L, PRAF2, NPM1, WDR33, NUP214, NUDCD3, NAF1, HINT1, MRPL1, NELFCD, SNX15, FTO, VIM, RBM10, UROD, HDGF, PUF60, GSTM3, SAMD11, IST1, CNDP2, DDX6, TXNRD1, DLD, EIF4G3, IGF2R, CNTN1, PSMA5, RRP1, AGO2, GDI2, IGF2BP3, ACY1, CPNE3, PRPF6, ALDH9A1, GFM1, RPS7, MAPRE1, SMAD1, GAR1, RPLP0, PDHB, GANAB, XPO5, TOR1AIP1, UMPS, RHBDD2, COPB1, PHOX2A, CDV3, SARM1, NPEPPS, OGA, PLRG1, RPS18, THOC6, MSI2, TMEM33, TXNDC12, BCCIP, TSSC4, RPL39, POLD2, ATP1A1, TCEA1, SYNJ2BP, PSMG3, EMC2, HSPA6, IPO5, SEL1L, STOML2, GOT2, ATP6V0A1, PSMD14, CPSF7, EEF1A2, EXOSC4, DTYMK, RBM17, MPHOSPH10, SH3GL1, ARHGEF12, HSPBP1, NUP133, PPM1G, PRKDC, PIN4, ABRACL, NT5C3A, DNMT1, STK4, RPRD1B, MLLT11, HNRNPA1, TMPO, MTHFD2, KIF1A, NAT10, LSM5, PPP5C, EIF1AD, RPS10, NAP1L1, TOPBP1, TPI1, TRA2B, RPS26, ACTB, ARVCF, QPRT, EIF4G1, DCPH1, MRPL19, RBMX, NHLRC2, NUP155, AHNAK, CELF1, LSM7, SRP68, CORO1B, KPNA4, PLOD3, RPL34, GOLGA3, TOX4, TMED10, DCTPP1, LYAR, UBA6, PABPC1, RPS6KA1, CLP1, ETFA, RMDN3, PAPSS1, AFG3L2, RPL7L1, MACF1, MSH6, NUDT21, CTNND2, MYH14, TIAL1, PFDN2, HSPD1, MYBBP1A, PAM16, SSBP3, IPO4, RPS9, NUDCD2, LARS1, DTD1, SUPT16H, DBI, GTF2E1, SNRNP200, AP2B1, ANP32B, EIF4E, TMEM43, RTCA, CYCS, TARS2, DKC1, SARS2, DDAH1, UFD1, SPIN1, NT5C2, CDK4, ADISSP, HDHD2, AARSD1, PRPF19, MCMBP, CAPRIN1, TMSB4X, SMAD4, HNRNPAB, OSTF1, BZW1, ABCF1, HNRNPA3, TXNDC5, NUP107, RRM1, RBFOX2, CHTF18, RAC1, SYPL1, CLUH, STAU1, DNM2, NSUN5, CLINT1, STRAP, SPOUT1, PRUNE2, MOB4, KHDC4, CWC15, GTPBP4, MKI67, CIRBP, FADS1, COPS2, POR, HSPB1, CSNK2B, ABCE1, NOVA2, LLGL1, SRRM1, WDR36, TIMM8A, HARS1, PMM2, PHB2, TRNT1, PSPC1, POLE3, NUDT5, TTN, PRPH, REPS1, RPL36, BLOC1S4, NDRG3, GCN1, EIF3E, SMC2, BLM, INTS13, RPS20, NCS1, CHD4, RPLP1, GTF2F1, CSNK1A1, UBE2D3, MTX1, MRPS16, PFDN1, PCNA, SOD1, COQ9, IMPA1, C7, CHMP5, DHX9, NPLOC4, HMGB3, SLAIN2, LSS, VPS51, UFM1, GRHPR, PBDC1, PSMD1, XRCC6, RUFY3, NCBP2, TRIM33, UBE2N, SLC16A1, LETM1, BAX, SLC3A2, PFKP, AP1B1, AKAP12, BAZ1A, BRI3BP, ARPP19, NOB1, SNX2, BCAT1, LRRC10B, PDCD5, ETNK1, HUWE1, OPA1, IQSEC3, GPS1, AHCY, DRG1, CSTF1, POGLUT2, NSF, GIPC1, GGCT, ATAD1, WDR12, PSMD3, TUBA1A, HNRNPM, GSTM2, NUDT3, ARL3, TMEM126A, CALD1, NCOA5, SCCPDH, NUF2, RPS8, EDC3, STIP1, SCARB2, OSTC, FASN, EIF6, ANKAR, RUVBL2, DDX52, NAA40, PPIA, TUBG1, PMPCB, TUBB3, TP53RK, PTBP1, PQBP1, DNTTIP2, PKMYT1, RNF214, HMBS, MCRIP1, ERH, MPRIP, GRK6, DDX19A, TIMM44, TBC1D4, PMVK, PABPN1, EIF5B, CMC1, MAPK3, PDLIM3, RPS27A, CAPN2, PSME2, RPL9, PICALM, MTMR2, COPS4, UCHL1, MCM2, RRP15, PTK7, HNRNPA0, GTF3C3, NOL6, SMAP1, RPL19, UBE2C, SMNDC1, PCBP2, HYPK, ADSS2, RPS23, PCLAF, RTRAF, RPN1, ENO3, RBM22, RELA, TTC9C, TDP2, ADK, NOP2, ERGIC1, PSME4, PGM1, SRI, POLDIP2, BLVRA, XPNPEP1, EIF2B1, SUCLA2, GNAI3, STX5, ELOC, OCIAD1, SHMT2, UBE2K, KIF5B, GFRA2, ZMPSTE24, BRIX1, COG5, DPP3, WDR75, IARS2, LBR, ZFR, MEX3A, SUPT5H, BMS1, LAS1L, CDCA8, ANAPC7, EXOSC10, SSR1, ESYT1, CDKN2A, EIF3C, MRPL15, EMG1, PNP, EHD1, LMNB1, ARID3A, SMCHD1, GABARAPL2, SERBP1, FARSB, NUDT15, NUP50, YBX1, RNPS1, YLPM1, UBE2V1, TUBB4B, PPP1R9B, NONO, CDO1, MLC1, TXLNA, RFC4, RCN2, XAB2, TSLIG2, RPL37A, HCFC1, SRSF9, DCXR, DLST, EXOSC9, TUBGCP4, RAD23A, CTSB, IPO7, KRAS, NHERF1, CLCC1, RAB18, ELAC2, TPT1, RHOA, NUTF2, HPDL, KLHL6, TBCA, IVD, THY1, ATP5PB, COLGALT1, POLR2D, RNF40, HMG20A, RBM14, SMARCA4, SF3B5, RBM4, PTBP2, AQR, HELLS, NMT1, DIABLO, MBD3, WASL, SMC4, RBM25, ACTR1A, KATNAL2, PSMB1, TOP2B, NSFL1C, CFDP1, NUP43, TUBGCP3, MDH1, ETFB, SORD, MYCN, NDUFB4, ISOC1, COX5A, RFC3, SCYL2, KIF20A, NIPSNAP1, PRMT3, DIP2B, TMSB15A, NGDN, RUVBL1, ELAVL1, VDAC1, PTMA, PRIM2, ANXA7, KMT2B, YJU2, HSDL2, EIF3G, SBDS, MAP4, RPAP1, RSL1D1, FLNC, PRPF40A, CCDC124, CISD2, CHCHD3, MRFAP1, RAB7A, RABL6, NIPSNAP2, AKT1, AP3M1, PYCR1, BCAS2, QDPR, EEF1A1, PLS3, RPL27, RRP1B, RPL24, GMPS, EXOSC7, PPME1, CYB5R3, DDOST, RAB8A, YWHAB, ZC3H14, RCOR2, HMGB2, WARS1, INTS4, FOXK1, TMX1, PGK1, FSCN1, KAT7, ELAVL3, ATAD3B, XPO7, UBR4, RPL29, H2BC26, YWHAQ, HNRNPD, DHX16, ATP5F1C, PTTG1IP, MAGOH, TIMM23, FBLL1, PITPNA, RPL17, ZC2HC1A, LUC7L2, UHRF1, PRPSAP2, DPH5, MTCH2, TFAM, NCAPD2, STMN1, PPIF, RPL14, GEMIN5, YWHAE, NAXE, EIF4A2, ATP5MG, RPF2, DDX3X, HSPA4, BROX, MDC1, DPYSL3, RSBN1L, LTV1, PRDX1, CAPNS1, CRMP1, VPS4A, SNIP1, ATL2, MRPL9, UQCRFS1, MPHOSPH6, HMGCS1, TMEM201, CCDC50, PGRMC1, DARS1, PRKCI, AP2A2, AP2S1, ZNF622, FKBP1A, TOMM6, KCTD12, PRDX3, GNB2, LIG3, SAMM50, HEATR1, SLC25A22, PPP3CA, TPP1, EXOSC3, SPC24, POLR2A, VCP, EIF4A1, HSPA1A, MAK16, HNRNPR, SUMF2, HNRNPUL1, YWHAG, SCAMP3, EFTUD2, NIBAN2, LRRC57, DPF2, CMPK1, TRIP12, SGPL1, PDIA3, AGL, QKI, CHCHD2, SNU13, DCPS, CD59, MLEC, AKR1B1, SND1, UTS2, EHMT2, PSMD4, HDHD5, PSMD12, GRWD1, RANGAP1, ARRB2, AMPD2, RSF1, PEA15, NOMO2, NRGN, EIF3F, PGAP1, C11orf98, LGALS1, SRP19, FXR2, PRXL2A, CBX5, ACLY, SNRPD1, SNRPD3, SPAG5, GATD3, IGF2BP2, SUGT1, CNP, PBK, PSME3IP1, TIGAR, DDAH2, MOCS3, DDX39B, PFKM, EIF4A3, C9orf78, TRUB1, ATP6V1F, HK2, APPL2, CAP1, NUDC, AURKB, DR1, NOP58, PNN, METAP2, ENSA, G3BP2, SCAF8, IQGAP1, SUPT6H, SRP72, ZCCHC8, CTDP1, TBL3, ACACA, RPS3, KTN1, RPL21, CMTR1, IK, EIF3J, NDUFS2, ATP6V1E1, CBR1, DCTN1, FH, PTPA, XPOT, AATF, CADM3, RPL4, MRPL23, FNTA, HSP90AA1, NOP56, SIRT1, CS, UBXN1, PDIA4, GMFB, H4C1, PUS1, ERO1A, HSP90AB1, VIRMA, DYNC1LI2, BDH2, UBAP2L, OAT, ALDOC, LPCAT1, CIAO1, PSMD9, U2AF1, FAU, CCT5, PFN1, MRPL10, ARHGEF28, RB1, ARF3, SGTA, INTS14, NUDT1, SEC23A, RAB10, GDI1, PSMA2, GRB2, RBBP4, NOC2L, PCMT1, EIF2S1, SEH1L, VPS37A, MFAP1, HSD17B10, PTP4A1, AIFM1, DNAH17, TERF2IP, LAMTOR2, LSM14A, NUP58, DNAJA2, SNX12, ATP5F1A, SMARCE1, ACAT2, HSPA9, FEN1, RPS6, PREP, NDUFA5, NUDCD1, LSM2, NOP10, COX5B, RPA1, HARS2, OXCT1, RER1, CLASP1, ACBD3, IDH3B, UBE2M, HNRNPC, VTA1, GTF3C5, RSU1, GSPT1, HYOU1, SF1, USP39, YBX3, HINT2, DYNC1H1, PSMB7, EIF5A, APP, PBRM1, FBL, C5orf24, CIAO2B, TRMT6, TYMS, WDHD1, LAMTOR1, PAF1, PPID, PXMP2, SPEM3, PKM, ERLIN2, HNRNPF, CDK2, ATP5PF, LEMD3, SURF4, GNL2, SHPRH, SMYD3, LYPLA1, ZC3H4, LYPLA2, MCM4, PHIP, ZNF512, CDKN2AIP, SEC13, ZNF207, TTLL12, LDHB, RPN2, CSNK2A2, SH3BGRL3, EZR, USP10, NACA, STT3A, XTBD1, UQCRC1, ZYX, NAPA, PHF10, NME2, PRKAR2B, PTPRS, EIF2A, SATB1, PSMA1, TM9SF2, GSTO1, GEMIN4, COPRS, TRA2A, ARPC3, PIR, NUDT11, IDH1, ZNF598, MAP3K7, ATP5PO, ASF1A, NSUN2, YKT6, PSIP1, KHSRP, GOPC, CLVS2, MAGOHB, KARS1, COMT, GPHN, CHLSN, DIS3, KRR1, BYSL, MT-ATP6, NDUFS3, IPO13, MYH10, PTGES3, KHDRBS1, BASP1, NACAD, RANBP2, EIF1, LUC7L3, ALKBH5, AK2, PRDX2, NUP188, WASHC4, GSTP1, SLC25A1, TUBGCP2, CHD7, ARGLU1, DDB1, COPZ1, POLA1, PYM1, IDI1, PPAT, DNAJA1, RAB14, VBP1, MYG1, GPX1, LARP1, TIMM9, CDC50A, GNB1, RAB5C, RPL30, NPM3, PIGK, UPF3B, WASHC2C, RPL38, MSI1, TXNDC17, GNL1, FLOT2, MTPN, EXOSC1, BCLAF1, YWHAH, PPA1, HACL2, AGFG1, CNRIP1, LIN7C, HNRNPU, H2AZ2, ARFGAP2, G6PD, KDM2A, TM9SF3, HNRNPH3, USP14, CDK9, PFDN6, PLCG1, THRAP3, PAK2, SUGP2, TMEM205, KIF13B, PRR3, YARS1, TCOF1, PWP1, UGP2, GOLIM4, NAE1, NANS, MTDH, SFPQ, UBA3, MTHFD1L, PPP4R2, GPD2, APMAP, IMMT, TPP2, ACP1, ACADVL, TWF1, RPL23, PDAP1, TRMT112, GAK, CYFIP1, SF3B1, EEF1E1, PDHA1, ACIN1, DCTN3, MRPL40, TOMM34, DYNC1LI1, AKR1A1, TOM1, RPL18, NUDT9, METAP1, PTRH2, KIF4A, RPL35, CCT3, NUP210, SMARCB1, EML4, NDUFS1, ALDH1B1, TACC3, THOC2, CSDE1, GFPT1, SDCBP, TSNAX, ECHS1, RPL7A, DHX37, INTS3, RPS27, ITGB6, GLUD1, MORC2, NHP2, CAD, KDM1A, FARP1, MRE11, UTP3, STUB1, LASP1, VPS29, HNRNPK, DYNLL1, SPTBN2, PSMD13, DCTN2, NSA2, COASY, MAP1LC3B, UQCRQ, RPL26, MRPL53, SMARCC2, EIF3K, CCDC47, COPG1, TTC1, PPIB, PRPF3, TMEM109, RBM28, PRKAR1A, YTHDF2, DDX23, COX6B1, FERMT2, KEAP1, PHGDH, MANF, RPS19, GINS1, TOMM7, RARS1, ALDOA, EEF1B2, YWHAZ, CDC40, SF3A1, MAGT1, EIPR1, EIF3L, CCAR1, EMD, TBCC, SART3, CANX, GNPDA1, UNC45A, H1-4, UCHL3, FDPS, SF3B4, ENY2, RNH1, DCAKD, AP1M1, NUP153, CCT8, POP1, GOT1, BOLA2, AKAP8L, RCN1, UGGT1, RPF1, RAD23B, UPF1, NES, CLPB, NUP62, ACO2, MTAP, HNRNPLL, RBBP7, CTPS1, CBS, PDXK, POLR2C, HNRNPH2, ST13, NOL7, CDK5, STRBP, ATXN10, PACSIN2, UBA1, CCDC59, YARS2, GBA1, GSR, KPNA2, SMU1, NCBP3, SDHA, IPO8, ZC3HAV1, RPS2, DHTKD1, DCK, EIF3I, FKBP4, ANAPC5, NRM, TXLNG, POLR2E, TJP2, WBP11, RPS4X, LMAN2, CIAPIN1, ADH5, RNF2, EIF2S3, PSMA7, DHX15, BAG2, RPL22, TPM1, CNBP, ILKAP, NIPBL, RNASEH2C, ZNF24, VPS35, SPCS3, PSMD7, ACSL1, NELFA, SCRN1, PSMC2, FXYD6, BIRC5, RALGAPB, COPS7B, HMGN2, PNPT1, POLR3A, PTPN1, YME1L1, LIN28B, CHMP4B, PAICS, MAOA, FLNB, TOMM70, NOC3L, DENR, TPX2, CTNNBL1, CDC37, TAF7, FXR1, ELAVL4, RPS24, CFL2, MSH2, IPO9, SLC25A18, PSMG2, DPYSL4, GIGYF2, ARCN1, GRSF1, PTCD3, RAE1, PSMB6, DCAF13, DNM1L, ATP6V1A, GLOD4, DNAJB1, SNX27, SNRPD2, H1-5, ATP1B1, HSD17B4, AHCTF1, CAPZA2, SF3B3, ATP2B1, CBX1, PPIG, ANP32E, DDX24, KATNB1, SF3B2, RPS25, MRPL28, ENOPH1, TIMM50, MCTS1, TMED9, TKT, RAB21, COPS3, UQCRH, CPNE1, RAB35, NOL9, PRKAA1, PIGS, RPS28, SSR3, DCLK1, HNRNPUL2, H2BC9, SUB1, GPATCH4, SFN, TRIP13, ACTR3, CDK7, PSMD2, RABGGTA, RRP36, TXNL1, TECR, NEDD8, TPR, RNGTT, BCL9, EIF1AX, LCLAT1, CSTF2, TRMT61A, VAMP2, DNAJC7, DUT, SNRPB2, RAB2A, SF3A3, NDUFA13, EIF2B5, FUBP1, COX7A2, KPNB1, CNTFR, SLC25A11, ADNP, DBN1, MPST, TRAP1, STAG2, SH3BGRL2, FKBP10, ALDH7A1, SMARCA1, RALA, SNRPG, FBXO22, CKB, CPD, GTF3C1, CBFB, KLC2, TMED7, RPL7, PSME1, PRPF8, EBP, ATP5F1B, ARPC5, KPNA1, MRPL39, DPYSL2, LRTM3, KIF2A, CFAP20, CTBP1, RBM3, LSM4, SEC22B, TFCP2, HSD17B12, SARNP, PSMC4, KLC1, MMGT1, FHL1, RAP1B, MAP1S, COPS6, MYO18A, ILF2, ECPAS, ENO1, EWSR1, WDR5, MAPK12, LCP1, MRPS7, CYC1, GMPR2, EPB41L2, FAF1, CALU, CRNKL1, MCM5, VAC14, FKBP3, SETDB1, WAPL, SYT1, NECAP2, NAP1L4, MTCH1, SCAMP1, SRRM2, GAPDH, LIMA1, ARFGAP1, AK1, RPS13, CTNNB1, CHMP1A, SMARCA5, TXN, SKP2, MCM3, HTATSF1, HADHA, IFIT5, OTULIN, MAP1B, GNG12, SNRPB, GPKOW, LMNB2, LIMD2, PPIL1, VDAC2, ELOB, BABAM1, GCLM, GNA13, PLD3, EDC4, BPNT1, NDRG4, NELFE, ATP1B3, NUMA1, CERS2, HNRNPA2B1, SERPINB1, TRMT2A, KNSTRN, HP1BP3, H1-0, DBR1, RALY, ERGIC3, ASS1, POLR2B, MRPS26, PPP2CA, DNAJC11, PABPC4, RPS14, TMED2, SRM, OSBPL8, RPL27A, SRC, POLR1A, MCM7, CUL1, PCF11, HSPA8, BAG6, CYRIB, VMA22, TP53BP1, RAP1GDS1, MYL6, RFC2, EIF3H, GLRX3, ALDH18A1, SNX6, MIX23, PDCD6, HACL1, PCCA, KIAA0586, EPB41L3, TRIM28, MYL12B, PSMC3IP, RPS21, SPTAN1, CD276, NTPCR, SLK, PHB1, RPL35A, PGM2, STAT5A, PRMT5, KAT8, RRP12, ATP5MK, RANBP1, BCAP31, CTBP2, CDK6, U2AF2, UBE4A, MIF, RPL15, SYNE2, SRSF11, CTSC, PPP4C, MNAT1, EEF2, GTF3C2, CEBPZ, IDE, DDX56, CORO1C, XRCC1, CHERP, MRPL27, PPP1R12A, RNASEH2B, MAD2L1, PRPF38B, SHMT1, PC, SNRPA1, SMC3, PRAME, RPS17, MXRA7, YTHDC1, EIF2S2, WIPF2, SEC63, RPL36AL, MCM6, PITRM1, SLC25A3, RPS12, NEK9, RPL11, TM9SF4, BANF1, WDR46, PFAS, CHORDC1, NUBP2, CAPZA1, PUS7, AKR1C3, ACADM, FDFT1, CKAP4, TOMM40, RBM42, PRIM1, CBX3, MYO6, DBNL, DHX29, H2AC18, CAND1, ALYREF, TRAPPC3, ADSL, NDUFB5, COA4, ATXN2L, LARP7, NUP37, E2F1, SET, SREK1, SCAMP2, PCK2, NASP, PRPF38A, DHX30, VAPB, SMC1A, DNAH3, STAT1, CMAS, GINS4, CLTC, MEPCE, BUD31, FAM107B, NLN, NUCLEOLIN, GNL3, KIF11, NOP16, PTP4A2, PPP2R2A, PRRC1, SLC25A24, KIF5C, SF3B6, PPP2R5D, TRIR, HLTF, NIFK, TERF2, SAP30BP, LIG1, EIF2B4, SPDL1, HBS1L, ESD, DPYSL5, UBTF, UTP6, MRPS9, MRTO4, CPSF1, CDK11B, UBE4B, SEC24C, RAD51, COMMD1, RTCB, PHF6, EIF4H, ABHD10, PPP2R5E, NDUFB10, SSB, SEC31A, HDGFL2, IDH2, MCCC1, LSG1, LAMTOR3, CTSD, SKP1, MASTL, HDAC2, AUP1, CCDC71L, IARS1, LANCL1, PRPF31, ACTR2, IFT25, SAP18, ARMC1, NAA50, GRK2, CCDC86, RPL37, GAPVD1, NAA15, H2AC21, KIFBP, THOC1, CHCHD6, USP5, DHX38, AK6, TPD52L2, DDX42, GART, MDN1, ACTL6A, SMARCAD1, EXOSC8, MAPRE2, UBR5, MAP2K6, ATP5IF1, LAMP1, BICD2, KIF2C, DDX51, NOP14, RAB5B, APEX1, CENPV, RRM2, CPOX, SRP9, VPS52, STXBP1, RPL31, RNF20, GTF2F2, EEA1, CCZ1, ADD1, CSTB, INCENP, PGAM1, SETMAR, CNPY2, XRCC5, PAFAH1B3, CYB5A, RPL32, CNOT9, IRF2BP2, CASP3, NLGN3, DOCK7, CLNS1A, RACK1, NF1, STK24, SRSF2, THOC5, PDS5B, PPP6R3, SLC25A6, LRRC59, GSK3B, OGDH, PPP1CA, CDKN2C, IRGQ, WRNIP1, ERP44, DIDO1, TOMM22, CDC42EP3, TUBB2B, CRYZ, LMAN1, BLOC1S2, CCT2, EPB41L5, EMC7, VPS45, FUBP3, PGP, SRP54, MRPS22, U2SURP, KIF22, BTF3L4, USP9X, FLOT1, LSM14B, LRRC47, ASPSCR1, VKORC1L1, DDT, PRRC2C, CRACD, SART1, EIF4G2, ANP32A, FANCI, USP7, SRSF5, RAB6A, JPT1, GDAP1, EEF1D, MACROH2A1, RPS29, NCAPG, EIF4EBP1, RPL23A, LTA4H, MRPL4, HADHB, ELOF1, PRCC, CCDC12
